Gene lists read by software from the paper's tables and supplementary files (Rummagene). Names were converted to human gene symbols, whatever the organism studied; row order is not kept.

Genes (889): PARVG POLG GCN1 CXCR3 CBX6 IFT52 CTSH RHPN1 LRFN3 AHDC1 IGF2R CDK3 SLC29A3 SLC39A4 DNAJB1 TSFM MRPL33 DCP1B PASK SNRNP40 FAM120A SLC44A2 C17orf58 FLNB SUPT7L PIGC ZNF785 TNNC2 CKS1B RAB6A NDST1 ACYP1 PCNA RTL10 KDM2A NFIL3 HSF1 ARFRP1 PDCD7 RAD9A FBRSL1 MYLIP VOPP1 GLIPR2 CISD3 RRP12 ARL8B ARPC2 BMI1 KBTBD11 SOX18 PHKG2 ELF4 NOTCH1 UBE2I RNF19B ZHX1 NKG7 ISM1 PHF5A SFR1 ATP6V0A2 TONSL CC2D1B ABCB8 MTCL2 RHEB RXRA GAS6 LDB1 PHF13 TNRC6A SURF6 UBE2A SNRPA PLEKHF1 DOK4 TIMM10B UBL4A TAF5L ADAT2 UBE2K STARD4 PLAGL2 TMEM158 RIPOR1 WASF2 FBXW5 NACC1 SIK1 TBCD HAUS3 PTTG1IP C2CD4D ATG2B C1orf162 PSMD6 RELA DOT1L TIFA HSPA2 CNRIP1 SLC75A1 ZNF350 NCAPH2 MRPL34 ANAPC1 ZCCHC24 TOP1 TRIM25 SLC39A9 SH3BGRL3 C14orf119 JOSD1 DCTN5 CEP85L ANXA6 MANBAL ABHD14B ENOPH1 LIG1 PANK4 B4GALT1 NUAK2 RAB35 AJUBA ZNF700 ACTN1 CPTP BICD2 SKI ALDH6A1 DDX60L ZNF710 TIMM29 PRR14 GZMH ZNF93 MRRF AP3D1 USP18 ATP5IF1 CIAO2B ITPKB SRRM2 PCNT NELFE SMIM7 KCTD5 HPCAL4 C12orf76 CENPM AKAP8 ZNF511 EIF1 SLC4A1AP RPS28 PHTF1 SUCO SERINC2 NICN1 ING5 FBXW11 POLR2F TNFAIP1 SIRAL2 EIF3D CDH24 SLC35E3 MTERF3 ACAD10 ATPAF2 GRK4 TGOLN2 DYNLRB2 MRPS15 MROH1 TAF8 UQCR11 CD247 PRELID3B PPP1R18 SLC48A1 FLII RBM3 ZSCAN16 TTC16 ANKRD11 ASB1 THTPA PDGFB CD38 TMTC4 ZNF263 OLFM2 HOXA9 SMC3 NSD2 S100PBP ZNF430 PREPL CREBZF JSRP1 TXNDC9 EIF4E3 STARD5 ITPKC C19orf73 COL6A2 TEDC1 BORCS6 DGKD RBM12 CDR2 CDIPT DMWD TFCP2 HSP90AA1 NEU1 ATAD5 LENG1 SLF2 WDR86 RAB18 C2orf69 MVP BRF1 DNASE2 CWC25 TFB2M GLI4 NANS UTP25 SLC35F6 C19orf53 B3GNT9 TRMO ZNF672 TMUB1 MGAT4B CYB5R1 EPN1 ZNF426 DDX54 FAAP100 MYH9 CCNC USP45 POLR3E IL4R IL21R MYPOP ERP29 VARS1 MICOS10 PAQR7 MAX TTC7A VPS37B CES2 MCOLN1 WIZ TSC1 MAP4K1 PRKACA PPOX CSDE1 FAM114A2 LMNB2 MRFAP1 ARL6IP5 DDX51 GSE1 ZC3H3 BID FBXW9 SH3BP5L TOMM22 LAPTM5 TNFRSF14 CAPN2 ATN1 RRP36 XPC AGFG2 TUBGCP6 NFATC1 POMC SOS2 QSOX2 SRSF2 CMIP GAMT DCLRE1B CAMK2N1 SHE MED8 ZMIZ1 GATD1 ZNF184 DHX16 TCEA3 DUSP28 AKT1 PARVB SYP PAGR1 IDUA PTPN6 PPP2R2A DLG3 AGO4 OAT COL6A1 MAU2 COX5B NABP2 SLC19A1 RERE KRABD2 ALKBH5 RBM25 LSM2 PRKCB FOXK2 ADI1 CHKA MRPL54 DOLPP1 TMED8 CHCHD4 B3GNT5 TENT4A SOCS4 CNPY4 MARCHF4 TALDO1 RECK SAMD1 ZNF593 PRR5 CDC42EP1 STAT5A CD3G NSUN2 MROH6 RNF220 ZNF45 COMMD7 SEMA3F MCF2L STXBP2 MAZ PLAC8 ARHGEF6 EMP3 POFUT1 SLC25A42 C5orf15 PTER VEGFB S100A11 ZNF141 SH3GL1 PGAP6 TCP1 GRAMD4 GAR1 GPR132 MRPS10 TIAM1 POFUT2 HEG1 VAMP2 NACC2 PYCR3 COA5 CSTB DUSP14 FBXO6 LGALS3 TMEM128 PTPN7 ZNF467 FAF2 UNC13D GIMAP6 ZNF696 GTF3C5 BRAP TTYH3 BABAM1 FAM209B RIN3 FBXL12 RCOR1 KIF5C ZNF195 C9orf85 ENDOV FOXD2 TBC1D14 SIN3A CTCF RBM28 PCGF3 CAPG PDE12 PNRC1 UBE2F TKTL1 MAL SDC3 PDE4B FUOM BMP6 FBXL14 FAM184A B4GALT7 ITCH GPRIN1 TPD52L2 TENT5C ZMYM5 UBALD2 CERK CDCA4 GNPNAT1 SACK1H PGD PATL2 RPL28 KPNA2 WDR82 USP36 C5AR1 MAP2K5 CALR MAP4K2 VIM STAT2 ANAPC7 SLC25A22 SLFN11 LETM1 E2F2 OR52N4 ZFYVE28 TUSC2 ZNF70 OTUD3 B4GALNT4 TMEM204 MRGBP KLHL22 ZG16B ZNF780A AKAP9 WDR70 NEMF PMPCA KLHL12 UQCC4 BLOC1S4 EDARADD LOXL2 LRCH4 SPEF2 SELENOO RNF138 APOBEC3C ING2 CPEB3 CNNM4 SARDH RREB1 ELK3 ZNF486 PCID2 SLC2A4RG H3C1 GINS2 DEF8 KLF6 WAS ZNF655 MYADM FLNC RNASEH1 CLIC3 PCED1A PIP4K2C CSTF1 DDX60 ALDOA DNAJB13 ZNF148 NDUFA7 VPS33A ITGB5 ATMIN YWHAG NBL1 LZTR1 C17orf75 SACS H2AZ1 TAMALIN HECW2 PAM16 PTTG1 REST EHD4 CLDND1 GPR4 CMTM7 ACAP3 COX4I1 CTSW COA3 KCTD15 UBE2O BCL7A SEC16A TSTD2 PRICKLE3 TMEM255B DKC1 NLRP1 HOXA10 YWHAH COX6B1 TRIB1 PHB1 CPOX LIMK2 SPSB1 PFKP ZNF791 TRAF3 SERPINE3 POP7 SMARCC1 RNPEPL1 N4BP2 RNF157 MTMR6 ULK1 TIGD7 VPS51 LFNG PYGM TIGAR ZNF136 TCF20 PARK7 SKAP2 PGAM1 HEMK1 PFKFB3 GCNA CUL4A PDXP PTP4A2 KCNAB3 INPP5A IL1B LIMA1 RBM22 REM2 CDIP1 RAD23A SETD1A NRBP2 MEPCE H2AC6 CCDC69 NAB1 GALNT6 INTS6 ARHGEF19 CPNE2 CABLES1 RAB40C SIAH2 PDGFA PRRC2B HDAC4 PRR29 RNF31 C18orf21 DCUN1D1 SEMA6B ISG20 CDC20 PAICS RAB11B BTN3A1 KCTD17 FOSB CTSF PDLIM4 ANPEP CPT1A RPA2 TNFSF10 PWWP2A SZT2 NUP50 EIF5AL1 WDR33 PFAS PI4K2A ZNF484 UBE2L6 NAA25 GTSF1L FAM53B CHMP7 SHFL NUDT8 EMC3 HOXA5 SLC17A9 PSTPIP1 ADAP1 ATG101 TOPBP1 TTC31 WEE1 BCOR COQ8A RIC8A PTDSS1 FMNL3 ZNF579 SEPTIN5 TMEM80 MRPL18 GNAI2 FBXL8 C19orf25 B3GNT2 NAPRT DUSP7 UAP1L1 PEX3 PACS2 POMK ZC3H12A MFAP2 H4C1 SAPCD2 NCDN EIF2AK2 DEAF1 RRAGC SPATS2L ZSWIM4 FRMD8 MAPK1IP1L EIF2D EBNA1BP2 PINK1 LSS GDI1 CYB5D1 SF3B3 ADCY3 CD320 APOL2 GAK TMEM43 FXYD7 HSPB1 BICRA MGAT2 EZR PRKD3 PPP1R3B CDRT4 TSEN34 NOA1 ATXN7 FNTB PRPF8 PSMB2 MAP3K3 LBH CPD ABRAXAS2 GAL FAM168A ZBED11 PPAT ARHGEF18 PLP2 GRPEL1 ERO1B CNPY3 TMED9 DCTN4 TSR3 SNX9 ANAPC2 LZTS2 RBM14 IQSEC1 TMEM127 ABHD17A DPYSL4 ZBTB42 SLC9A1 JPT1 ZDHHC8 NRARP PUSL1 ATP9B IPO7 P2RX4 CHAF1A PGPEP1 NACA TIMM17A PIEZO1 ITPRIPL1 GGA2 RSL1D1 NR2F1 WDR77 CD79A MANF AFF4 CCR3 PSME4 ID2 RPLP0 RPUSD1 HSPBP1 GIGYF1 COQ10B CUL7 RRP1 FTH1 EMG1 TLR1 TSPAN17 ZNF146 H3C10 QPRT GLTP GPATCH1 GFER TMEM97 HSPA14 PRKAG2 JUP DEGS1 GPR19 TRIP6 CDT1 KIF1C RCOR3 ACBD5 APBB1 ARRDC2 CSRNP1 YARS1 DUSP18 HLCS BUB3 ABCA7 TBC1D22A DGKQ DIDO1 ZNF287 ITFG2 LMBRD1 SLC35E4 PLEKHG5 TOR4A PLBD2 OPTN MRPL15 SPC24 UBB EEF1AKMT3 PDZD4 KCNAB2 SF1 C22orf39 PHRF1 SLC35H1 ZNF57 LRP10 MGME1 RGS9 RIPK3 PNN NBPF3 LRFN4 MARCHF9 KIAA2013 DPH3 ASCC1 AKIRIN1 CAVIN1 FHIP2A KDM5B IL2RB ZNF395 HELZ2 HTT REEP6 CCND3 ITGAL CCDC71 ISYNA1 GIMAP1 SENP5 PDE4A ARF3 PHLDA2 CRIP2 CDC42EP5 DDA1 TBC1D17 SPG7 NAP1L4 APPL1 CHCHD1 WDR3 GNB2 FAM20C BCL6 THAP4 MEOX1 CSNK1G2 DIPK1B PWWP2B CNN2 SLC25A23 ATP6V1B2 GNA15 MOB1A DNAJB12 MRNIP PRKCSH SRA1 ZBP1 PPP6R1 G6PD ABHD8 NCAPH PNPLA7 LEO1 YBX1 MICALL1 TPST1 PCMTD2 ATXN7L2 SGK1 FN3KRP EEF1A2 UBALD1 AXL PATZ1 RPL32 HCST FUCA1 CD244 NOS3 CDC42BPB NCOR1 CIAO1 ANP32A ARID3A ABHD16B COG7 FUCA2 RNF4 AGAP3 TPRA1 RPS9 BHLHE40 VBP1 ACOT4 TOM1L2 CENPA
Column: pnas.1815336116.sd07.xlsx-All-Unnamed_4

Genes (8): IL2RA GPR183 PTPN2 TYK2 CCR5 IFIH1 CLEC16A UBASH3A
Column: pnas.1815336116.sd07.xlsx-Immunobase-Unnamed_1

Genes (9): IKZF1 PTPN2 CD226 GPR183 NRP1 IKZF4 ITGB7 RAC2 RASGRP1
Column: pnas.1815336116.sd07.xlsx-Immunobase-Unnamed_3

Genes (351): PPIP5K2 PIGU ACTL6A REPIN1 DNAJC8 TWF2 UROD VCP MON2 FCN1 ANKRD12 HERPUD1 PRPF3 PDZD11 RAC2 SLC60A2 TNIK ZNF562 PHYKPL KAT2A MRNIP OPTN SRRT BNIP3L NSD1 IKZF1 PAM SNURF PRADC1 KMT5B STAT5B TOP2B ANKLE2 KCNK5 IBTK SETMAR AKAP8L DCAF16 NFE2L2 PRKCA SUGT1 ANKH TDP1 VPS13C SMARCAL1 PIGL PIGC CCDC186 SPCS3 CD84 OSBPL9 PPP1R16B IP6K1 TOLLIP UGP2 CHCHD1 KLHDC7B ZNF574 SYNE2 SIN3A TELO2 TMEM14C ZKSCAN3 ACADVL GKAP1 ARID5B MAPRE2 PAIP1 NUCB1 SLC44A5 TMEM106C DDX41 SH3GLB1 THAP6 RTTN C11orf21 VAV1 USP3 LINS1 GATD3 ARFGAP1 STAT5A DUT AP3D1 PCNX4 ZFAND6 CELF2 CAST DNMT3A PLSCR1 GPATCH2L BTAF1 PIK3CG MYH1 NCOR2 NKTR NAE1 GSDMD ARHGAP9 LAX1 ELMOD3 HBS1L C8orf76 H1-10 H2AC12 TMEM168 PHRF1 ERF DHDDS SLTM UQCRC2 ZNF789 ALS2CL INTS6 PWWP2A TMX3 PCNX2 ZNF106 TRA2B COQ9 PCYT1A NT5DC3 ATP6V0E2 GLUL SLC7A6 TRIP12 ERBIN RAB27A SEMA4D BIRC6 FRYL LARP7 ARHGEF1 GLB1 CCR4 CCR7 MIER1 SCAF11 PILRB DGKA SMAD3 ARSA PHLDB3 ANXA11 RNF138 DUSP2 EFCAB7 BRD7 COPG1 DCTN4 CZIB MSL3 AP1B1 LPAR6 RBMS1 RACK1 KTN1 NT5C3A C15orf40 RNGTT UEVLD CTPS1 PIGS NLK NUDT22 KLHDC3 STK11IP ZNF195 TMUB1 PPP2CA MRPS9 MFF PSMC6 NLRC5 RNF126 ATXN1L SFI1 PIEZO1 KIF19 ATP2C1 DUSP22 ANAPC2 PITRM1 SLC25A25 DCTN2 DHX38 ERGIC3 PET100 GMEB2 PAQR3 PPM1K ZMAT1 ENTPD6 PRR4 DPP8 GIT1 GPN1 ABRAXAS1 TRAPPC9 NFKB2 NUCLEOLIN CD58 FYCO1 ARIH1 ARSB ST6GAL1 ARHGEF19 EEF1A1 ZKSCAN5 POU6F1 RPS6KA3 LMNA TRAP1 HECTD1 CASP10 GPR132 CCDC174 UBASH3B POGLUT1 GRK6 METTL4 CHERP DHPS PHF20L1 TGFBR2 NELFCD MBTPS1 MKS1 ASB8 MPV17 ITGAV HIPK1 AIP VEZT VMP1 TEDC1 EPRS1 KLHL2 MEGF6 WWP2 SHKBP1 NADSYN1 VPS45 ACSL3 CD38 TPP2 TRIB1 DDX56 CDK6 FASTK CDC27 APBB1 TM7SF3 COA5 C2CD5 HSD17B12 MAN1B1 IQCB1 FTSJ1 PLEKHG2 NCOR1 ITGB1 EEIG1 PILRA RNF167 CCT2 CD3G GSTK1 SIMC1 TMEM106B CHMP2B PSTPIP1 ADAM10 MARCHF2 SPEN ORAI3 JAK2 SUPT4H1 MRPS11 FMR1 TAGLN2 CHRM4 RFXANK PNPLA6 MAPKAP1 CCL28 SULF2 VPS26B ELP2 BRD4 CDYL EXOSC3 FBH1 RMI2 TMC6 DGKZ TCIRG1 RWDD2A DAZAP1 PRP4K GTF3C2 TRMT10C SRRM2 ARHGAP15 SLC30A4 TOX NIT1 AKAP13 RPSA DGKH ANXA1 TGIF2 CCNL2 PCGF1 TFG TAFA2 RBM5 SECISBP2L KRABD4 UBA5 MAN1A2 TUBE1 PPP2R5C PPM1M MRPS6 ARRDC2 GPRASP1 FUBP1 SLC10A7 ROMO1 SNX5 MAP4K2 COL9A2 EHBP1 SEC23A RBX1 ARFGEF1 TNIP2 ABCD4 PGK1 MED14 ABCF1 RSKR TXNDC16 RELCH SCGB3A1 TMEM14B LHX4 CYBC1 DHX40 H2AZ1
Column: pnas.1815336116.sd04.xlsx-Th1_Significant-Gene

Genes (243): GLOD4 PIGU CAMK2G PCBD2 APOBEC3D ACSF3 KANSL3 WDR81 GLS2 TPK1 ANGEL2 CC2D1B NDUFS8 ARMC2 KLF7 CALCOCO1 FOXQ1 EML2 MT1E HDAC2 TIMM44 CARD11 NDUFB2 TSSK3 TPST2 HMGA2 ATP13A1 STAT2 ZFC3H1 BCL7B AP3D1 ZZZ3 MNT RBL1 MFN1 LYPLA1 PTPN7 GNA15 TAF2 DDX60L DCTN2 ING4 SMPD1 INF2 ARL10 TMCC2 ARHGAP17 GLYR1 NHSL2 TENT2 USP32 SEPTIN1 TRAPPC13 MRPL1 CCS MRPL10 CUL4B DST HM13 CYP2R1 DCUN1D2 FCF1 RBBP4 FAM107B SNW1 ITGAL RHOH COTL1 GCA PRSS21 ACAA1 IQGAP2 CYCS VAMP1 C1D EMSY LIPE ITGA5 CNOT2 COA5 RBM42 UQCRC1 GOT2 ARL8A DPH1 SLC2A3 MYL6 EXOSC5 CLK4 ATL2 NCOR1 EIF2B5 IL10 HSH2D POGZ MYADM IL5 MORC4 NSFL1C THADA GOLGA4 ARMC10 DNAJA4 SPART PCNT KPNB1 TSC22D1 DCUN1D4 IMMP2L DHX36 RNF213 DENND5A ZNF224 IPO5 MCF2L2 UBA7 DNAJC13 MSI2 HPGDS UBAP2 INTS10 DOCK10 CCNL1 DYRK2 PSMD4 FBXW11 SIDT1 LONP1 LMNA SPG11 WIPF1 THEMIS STK4 APP RMP64 OSBPL7 JARID2 UROD BRIX1 SSH2 PSMD11 CHD2 NPC1 ZNF331 ZNF544 IBA57 KCNAB2 DNHD1 FASTKD3 OSGIN2 BLOC1S2 HELZ SCGB3A1 RAC2 HYAL2 SLC12A7 ATP6V1D ASCC3 SEPTIN6 GFI1 CYP4F22 IL12RB2 ZDHHC4 ESYT1 CLPTM1 C15orf40 TYK2 ADAR MSANTD4 LTBP3 GLT8D1 SFI1 ERCC6L2 UTP11 ARIH2 PSMG2 TOPBP1 MDH1 ITGB2 ZNF790 TTLL3 TOR3A HMGCS1 ZNF233 FRY SOCS5 BNIP2 PDE3B EEF1AKMT1 NAP1L2 FBXW7 FNBP4 DIP2A H3C1 HLA-DQB1 DDX52 MVD SLC44A5 L3MBTL3 ASPH RPL7A MTREX IRF4 GOLGA7 HDLBP BANP ARNT RAN PRC1 AAMDC MAPRE2 CDK7 UNC119 PABPC1L PLRG1 USF1 ANKRD18A PLGRKT MDC1 RAD51D ACD ACBD6 ZNF142 FZR1 TAF4 SNX17 CCNT2 MED6 TTLL12 DMTN VPS8 GIT2 BAX SGMS1 ZNF783 BRF1 SORL1 DCP1B ZNF483 TMEM161A ST3GAL1 TRIM28 CRBN
Column: pnas.1815336116.sd04.xlsx-Treg_Significant-Gene

Paper: PMC6462079 (part 2 of 2)
